Paper: PMC10991377
Gene lists read by software from the paper's tables and supplementary files (Rummagene). Names were converted to human gene symbols, whatever the organism studied; row order is not kept.

Column: 41598_2024_58216_MOESM1_ESM.pdf-2-Gene
Genes (12): GSTP1, HBB, MGST1, MGST2, PRDX1, PRDX3, PRDX5, PXDN, S100A9, TP53INP1, TXNDC17, TXNRD1

Column: 41598_2024_58216_MOESM1_ESM.pdf-3-GPX7
Genes (18): ALOX5AP, APOD, ATP7A, CD36, CD38, CLIC2, DAPK1, DHFR, FBLN5, GPX1, MSRB2, NET1, PKD2, PON2, PRDX2, PRDX6, PTGS2, PTPRK

Column: 41598_2024_58216_MOESM1_ESM.pdf-4-STAU2
Genes (18): ABL1, ATOX1, CASP3, CDK1, ECT2, EZH2, FOS, MELK, MYEF2, NCOA7, PAWR, PCNA, PXN, SIRPA, STX2, TBC1D24, TLR4, TRPM2

Column: 41598_2024_58216_MOESM1_ESM.pdf-5-PPP2CB
Genes (18): AKR1C3, ALOX5, ALS2, ANXA1, BNIP3, C19orf12, CHD6, ETV5, HDAC2, HSPB1, IDH1, KEAP1, NDUFB4, NUDT1, PDCD10, RBX1, ROMO1, STAT1

Column: 41598_2024_58216_MOESM1_ESM.pdf-6-MCTP1
Genes (13): ADAM9, AIF1, APEX1, CTNNB1, ERCC8, HYAL2, IMPACT, MAPK8, NDUFA12, PSMB5, RBM11, SMPD3, VKORC1L1

Column: 41598_2024_58216_MOESM1_ESM.pdf-7-Gene
Genes (8): GUSB, PDK1, PRDX1, PRDX2, PRDX3, PRDX5, PRDX6, VEGFA
